Paper: PMC9385026 (part 1 of 2)
Gene lists read by software from the paper's tables and supplementary files (Rummagene). Names were converted to human gene symbols, whatever the organism studied; row order is not kept.

Column: pone.0273164.s001.xlsx-primer_list-Unnamed_1
Caption: SD were calculated using CFX Maestro Software (Bio-Rad). The nucleotide sequences of PCR primers (**S1 Table**)  List of the primers for real-time RT-PCR analysis for the top 30 ERGs.(XLSX)  Click here for additional data file
Genes (29): ACOX2 B4GALT1 BARX2 CCDC68 CRISP3 CSTA CTSD CYP1A1 DOK7 EGR3 FDFT1 FRY GATA4 IGSF1 IL20 INSYN1 LOXL2 MATN2 PDLIM3 PKIB RAB26 RAP1GAP RAPGEFL1 SPOCD1 SRGAP3 SUSD3 SYNE1 TMPRSS3 ZNF521

Column: pone.0273164.s003.xlsx-S3_Table-Unnamed_1
Caption: of approx. 26,000 genes, which consist of 150 up-regulated and 150 down-regulated genes (see **S3 Table**)  List of 300 ERGs stably responding to E2 and their expression data.A total of 300 ERGs containing 150 up- and 150 down-regulated genes among ERGs stably responding to E2.(XLSX)  Click here for additional data file
Genes (58): ACE ACOX2 ASCL1 B4GALT1 BARX2 C5AR2 CCDC68 CCN5 CEACAM6 CHRD COL2A1 CRISP3 CSTA CTSD CYP1A1 DAAM2 DEPP1 DOK7 EGR3 ERC2 FDFT1 FRY GATA4 GREB1 GRIK3 IGSF1 IL1R1 IL20 INPP5J INSYN1 LOXL2 MAP2 MATN2 MYBL1 PDLIM3 PDZK1 PELI1 PKIB PLCE1 PMP22 PRSS23 PTGES RAB26 RAP1GAP RAPGEFL1 RBM24 SDK2 SGK3 SLIT1 SPIRE2 SPOCD1 SRGAP3 SUSD3 SYNE1 TMPRSS3 TUBA3D ZNF385B ZNF521

Column: pone.0273164.s003.xlsx-S3_Table-Unnamed_8
Genes (59): ABCC5 ADA ADORA1 BMPER C1QTNF6 CBX6 CD109 CDH26 CLIP4 CLPSL2 CSPG4 CXCL12 DEPTOR DMRTA1 EFEMP1 ELOVL2 FAM184B FHL2 GBP3 GDNF GPR87 GSG1L HCAR3 HMGCLL1 IFITM10 IL17REL IL19 IL24 ISG20 ITGB6 MAT1A MGP MUC3A MXRA5 NAV2 NBPF4 NEURL1 NPR3 OAS1 PADI2 PGM5 PLEKHD1 PNPLA3 PPM1E PTPRQ SALL4 SLC2A14 SMTNL2 SNAI1 SPANXA2 SPTBN5 SYN1 SYNPO2 TFF1 TGFB3 TNS3 TSPAN1 VTN ZNF488

Column: pone.0273164.s003.xlsx-S3_Table-Unnamed_15
Genes (56): ACHE ALDOC ARHGAP36 BCAS1 BIK BLNK BMF CCNJL CELSR2 CEMIP CHGA CLMP COLEC12 CORO2A CRABP1 CSF1 FMO1 FRK FSD1 GJB3 GRM4 HCAR2 HMCN1 HSD17B11 HSPA6 JAZF1 LAMB3 LMO1 LMO3 LRATD1 MAF MAML2 MYZAP NPNT NR5A2 PDZD7 PGR PLLP PNPLA7 PRICKLE1 SCNN1B SERPINA1 SFXN3 SLC34A3 SLC39A10 SMPD3 SOCS3 SOX9 SYT8 TH TINAGL1 TMPRSS6 TRPC6 TSHZ3 TUBA3E WNT2B

Column: pone.0273164.s003.xlsx-S3_Table-Unnamed_22
Genes (52): ACOXL AJAP1 ANKRD33B B3GNT8 BRINP2 CACNG6 CAV1 CCDC110 CCDC89 CYBA CYP24A1 DLK1 DPP4 DYRK3 ERP27 FRMD3 GCNT2 HERC5 HOPX HYAL3 IRF8 JAK2 KCNN4 LIPH LMO2 MYEOV NAV3 NPY1R P2RX2 P2RX7 PABPC1L2B PADI3 PCP4 PDK4 PPFIA4 PTPRH RASSF5 RIN2 RNF207 RNF224 RSPH4A SCARF1 SHC2 SLC37A2 SLC6A20 SNED1 SPINK4 SYTL5 TMEM45A TMPRSS4 WSCD1 XKRX

Column: pone.0273164.s003.xlsx-S3_Table-Unnamed_29
Genes (47): ADRB1 APOC3 APOL4 CACNA1I CDK6 CDSN CELF6 COL28A1 CR2 CREB5 CYP2D6 DRD2 FAM156B FOLR1 FOSB GABRA1 GAS1 GSTM2 H3C4 INHBE JMJD7 JMJD7-PLA2G4B KCNC1 KL LRRC37A2 MINDY4 MT1X NDUFC2-KCTD14 NR3C2 NT5E PARP10 PCDHA8 PHOSPHO2-KLHL23 PLAT POTEJ PPAN-P2RY11 PTPRN2 RGPD6 RPL21 RUMY4 SENP3 SLC7A11 SLITRK6 SNCG STAT5A TMBIM1 TP63

Column: pone.0273164.s004.xlsx-S4_Table_A-Unnamed_1
Caption: process (a 276-gene group showing down-regulation) in the GO database (Fig 4C and 4D; **S4 Table**)  Functional analysis of ERGs.(A) up-regulated genes in GO analysis; (B) down-regulated genes in GO analysis; (C) up-regulated genes in KEGG analysis; (D) down-regulated genes in KEGG analysis.(XLSX)  Click here for additional data file
Genes (262): AGO1 AGO2 AGO3 ALKBH5 AMFR AMN1 ANAPC1 ANAPC10 ANAPC11 ANAPC15 ANAPC7 ANP32A AP2B1 AP2S1 AREL1 ATP13A2 AURKA AURKB AXIN1 BAG2 BAX BNIP3 BNIP3L BUB1B BUB3 CARHSP1 CBL CCAR2 CCNB1 CD81 CDC20 CDC23 CDK1 CDK2 CHEK2 CLPP CNOT10 CNOT6L CNOT7 CNOT8 COPS3 CSNK2A1 CTSV CUL1 DCPS DDB1 DERL1 DFFA DKC1 DNA2 DNAJC3 DNASE1L1 DNASE2 DTL EDEM2 ELAVL1 EPHA4 ERCC8 ERLIN1 ERLIN2 EXOSC2 EXOSC7 EXOSC8 EXOSC9 FAF1 FAF2 FBXL22 FBXO22 FBXO5 FBXO7 FEN1 HACE1 HBS1L HDAC6 HECW2 HMGB1 HMGB2 HNRNPA0 HNRNPC HNRNPR HNRNPU HSP90AB1 HSP90B1 HSPA13 HSPA5 HSPA8 HSPBP1 IDE ISG20 JKAMP KCTD10 KCTD17 KCTD2 KCTD6 KHSRP KIF14 KPNB1 LAMP2 LAPTM4B LGMN LONP1 LRP1 LSM3 LSM4 LSM5 LSM6 MAD2L1 MAGEF1 MAGOH MAGOHB MAPK9 MAPKAPK2 METTL14 METTL16 MLH1 MRTO4 MVB12A NCBP1 NEDD8 NGLY1 NTAN1 PARK7 PATL1 PBK PCID2 PCNP PCYOX1 PCYOX1L PDCL3 PELI1 PELO PLAA PMAIP1 POLR2D POLR2G PPP1R8 PPP2CA PPP2R2A PPP2R5C PSMA1 PSMA2 PSMA3 PSMA4 PSMA5 PSMA6 PSMA7 PSMB1 PSMB2 PSMB3 PSMB4 PSMB5 PSMB6 PSMB7 PSMC1 PSMC2 PSMC3 PSMC4 PSMC6 PSMD1 PSMD10 PSMD11 PSMD12 PSMD13 PSMD14 PSMD2 PSMD4 PSMD7 PSMD8 PSMF1 PTTG1 PUM2 RAB7A RAD23B RBM24 RBM38 RBM8A RBX1 RDX RFFL RGP1 RHBDD1 RNASEH1 RNASEH2A RNF11 RNF121 RNF187 RNF20 RNPS1 RPL11 RPL12 RPL15 RPL19 RPL26 RPL35 RPL37A RPL4 RPL41 RPL6 RPL7A RPL8 RPLP0 RPS14 RPS16 RPS2 RPS24 RPS3 RPS4X RPSA SEC13 SEC61B SENP1 SERBP1 SGTA SGTB SIAH2 SKIC8 SKP2 SMAD7 SMG7 SND1 SNF8 SNX5 SPSB1 SSB STT3B SUMO1 SYNCRIP TAF9 TARDBP TCIRG1 TNPO1 TOR1A UBA52 UBA6 UBE2A UBE2C UBE2D2 UBE2E1 UBE2I UBE2N UBE2V2 UBQLN1 UBQLN4 UCHL3 UCHL5 UFL1 UGGT1 UQCC2 USP1 USP37 USP5 VIM VPS35 VPS37A WFS1 XBP1 YBX1 YME1L1 YWHAB ZFP36 ZFP36L1 ZPR1

Column: pone.0273164.s004.xlsx-S4_Table_A-Unnamed_2
Genes (220): ABHD17B ACOX2 ANLN AP3B1 ARF4 ARL1 ARL13B ARL3 ARL5A AURKA AURKB BARD1 BAX BBIP1 BBS2 BBS4 BNIP3L BRCA2 BUB1B BUB3 CALR CARM1 CCT2 CCT3 CCT4 CCT5 CCT6A CCT7 CCT8 CD81 CDCA5 CDK1 CENPQ CEP250 CEP57 CEP68 CEP72 CHCHD4 CHMP4A COX18 CSE1L CTDNEP1 DHRS4 DIAPH1 DKC1 DLG1 DNAJC19 ECI2 ECT2 EHHADH ESCO2 EZH2 FBXO7 GET1 GNPAT GPC6 GRPEL1 HAX1 HDAC3 HNRNPU HSP90AB1 HSPA4 HSPA5 HSPA8 HSPD1 HYAL2 IDE IDH1 IFT56 IMMP1L IMMP2L IPO11 IPO5 IPO7 IPO9 JAK2 KDELR3 KIF20B KPNA2 KPNB1 KPTN LAMP2 LAMTOR5 LARS1 LMNA LZTFL1 MACROH2A1 MACROH2A2 MAPK1 MAPRE1 MAPT MCM8 MFF MFN2 MSH2 MTBP MTCH2 NABP2 NCKIPSD NDC80 NOLC1 NRP1 NUP107 NUP155 NUP188 NUP35 NUP54 NUP62 NUP85 NUP93 NUTF2 NXT1 NXT2 PAQR3 PARK7 PARL PDCD5 PDIA2 PES1 PEX12 PEX3 PEX7 PHB2 PINX1 PLRG1 PMAIP1 PMM2 POT1 PPP3CA PYGO1 RAB23 RAB7A RAB8B RAD21 RAN RANBP6 RAP1A RCC2 RDX ROMO1 RPA2 RPF2 RPL11 RPL12 RPL15 RPL19 RPL26 RPL35 RPL37A RPL4 RPL41 RPL6 RPL7A RPL8 RPLP0 RPS14 RPS16 RPS2 RPS24 RPS3 RPS4X RPSA RTN4 RUVBL2 SAE1 SEC61A2 SEC61B SEC61G SEC63 SFN SGTA SGTB SNF8 SORL1 SPCS1 SPCS2 SPCS3 SPDL1 SREBF2 SRP14 SRP54 SRP68 SRP72 SRP9 SSB SSR3 STIL SUMO1 TARDBP TBC1D32 TFDP1 TIMM10 TIMM17A TIMM21 TIMM23 TIMM50 TIMM8B TMEM107 TNPO1 TOMM40 TOMM5 TOR1A TOR1AIP1 TP53 TP53BP2 TP63 TRAM1 TTK TXN UBA52 UBE2D2 UBL4A VPS35 WRAP53 XRCC5 YBX1 YWHAB YWHAQ ZPR1 ZW10

Column: pone.0273164.s004.xlsx-S4_Table_A-Unnamed_3
Genes (201): AGO1 AGO2 AGO3 ALKBH5 ALYREF ANP32A AQR ARB2A BARD1 BCAS2 BUD13 BUD31 C1QBP CARHSP1 CCAR2 CCNB1 CCNH CDC73 CHTOP CLNS1A CNOT10 CNOT6L CNOT7 CNOT8 CPSF2 CPSF3 CSTF1 CSTF2 CWC27 DCPS DDX23 DDX41 DDX47 DHX40 DKC1 DNAJC8 ECD ELAVL1 ERCC2 EXOSC2 EXOSC7 EXOSC8 EXOSC9 FUS GCFC2 GEMIN2 GEMIN5 GEMIN6 GTF2F2 GTF2H2 GTF2H3 HABP4 HBS1L HIF1A HNRNPA0 HNRNPC HNRNPF HNRNPH2 HNRNPH3 HNRNPK HNRNPR HNRNPU HNRNPUL1 HSPA8 HTATSF1 KDM1A KHDRBS1 KHSRP LSM10 LSM11 LSM3 LSM4 LSM5 LSM6 MAGOH MAGOHB MAPKAPK2 MBNL1 METTL14 METTL16 MLH1 MRTO4 MYOG NCBP1 NONO NUDT21 PATL1 PCBP1 PCID2 PELO PHF5A PLRG1 POLR2B POLR2C POLR2D POLR2F POLR2G POLR2J POLR2K PPIH PPIL1 PPIL3 PPP1R8 PPP2CA PPP2R2A PRDX6 PRMT5 PRPF4 PRPF40B PSIP1 PTBP2 PTBP3 PTCD2 PUF60 PUM2 PUS1 PUS7 RBM24 RBM27 RBM28 RBM38 RBM8A RNF20 RNGTT RNPS1 RPL11 RPL12 RPL15 RPL19 RPL26 RPL35 RPL37A RPL4 RPL41 RPL6 RPL7A RPL8 RPLP0 RPS14 RPS16 RPS2 RPS24 RPS3 RPS4X RPSA RSRC1 SARNP SART3 SERBP1 SF3A3 SF3B3 SF3B5 SF3B6 SKIC8 SMG7 SMU1 SNRNP200 SNRNP25 SNRNP40 SNRPA SNRPA1 SNRPB SNRPC SNRPD1 SNRPD2 SNRPD3 SNRPE SNRPF SNRPG SRF SRPK1 SRSF7 SRSF8 SSB STRAP SYNCRIP TARDBP TGS1 THOC5 THOC7 TNPO1 TP53 TRA2B TRMT10C TRMT6 TRUB1 TSEN15 TTF2 UBA52 USP39 VIM WBP11 WTAP YBX1 YWHAB ZCRB1 ZFP36 ZFP36L1 ZMAT5 ZNF473 ZPR1

Column: pone.0273164.s004.xlsx-S4_Table_A-Unnamed_4
Genes (140): ALKBH5 ALYREF AQR ARB2A BARD1 BCAS2 BUD13 BUD31 C1QBP CCAR2 CCNB1 CCNH CDC73 CHTOP CLNS1A CNOT6L CPSF2 CPSF3 CSTF1 CSTF2 CWC27 DCPS DDX23 DDX41 DDX47 DHX40 DNAJC8 ECD ELAVL1 ERCC2 FUS GCFC2 GEMIN2 GEMIN5 GEMIN6 GTF2F2 GTF2H2 GTF2H3 HABP4 HNRNPA0 HNRNPC HNRNPF HNRNPH2 HNRNPH3 HNRNPK HNRNPR HNRNPU HNRNPUL1 HSPA8 HTATSF1 KDM1A KHDRBS1 KHSRP LSM10 LSM11 LSM3 LSM4 LSM5 LSM6 MAGOH MAGOHB MBNL1 METTL14 METTL16 NCBP1 NONO NUDT21 PCBP1 PHF5A PLRG1 POLR2B POLR2C POLR2D POLR2F POLR2G POLR2J POLR2K PPIH PPIL1 PPIL3 PPP1R8 PRDX6 PRMT5 PRPF4 PRPF40B PSIP1 PTBP2 PTBP3 PTCD2 PUF60 RBM24 RBM27 RBM28 RBM38 RBM8A RNF20 RNGTT RNPS1 RSRC1 SARNP SART3 SF3A3 SF3B3 SF3B5 SF3B6 SMU1 SNRNP200 SNRNP25 SNRNP40 SNRPA SNRPA1 SNRPB SNRPC SNRPD1 SNRPD2 SNRPD3 SNRPE SNRPF SNRPG SRPK1 SRSF7 SRSF8 STRAP SYNCRIP TARDBP TGS1 THOC5 THOC7 TRA2B TSEN15 TTF2 USP39 WBP11 WTAP YBX1 ZCRB1 ZFP36L1 ZMAT5 ZNF473 ZPR1

Column: pone.0273164.s004.xlsx-S4_Table_A-Unnamed_5
Genes (135): ACTR2 ACTR3 ANAPC1 ANAPC11 ANAPC15 ANLN ARHGEF10 AURKA AURKB BCCIP BLM BNIP3 BORA BRCA2 BRIP1 BUB1 BUB1B BUB3 CALR CCNA2 CCNB1 CCNB1IP1 CCNB2 CCND1 CCNE2 CCNJL CDC20 CDC23 CDC25C CDC6 CDCA5 CDCA8 CEP55 CEP85 CEP97 CHEK1 CHEK2 CHMP4A CKS2 CLASP1 DHODH DLGAP5 DSCC1 EME1 FANCD2 FANCM FBXO5 FIGNL1 HECW2 HNRNPU IGF2 ING2 KIF11 KIF14 KIF18A KIF18B KIF20B KIF22 KIF2A KIF2C KIF4B KNSTRN KPNB1 MACROH2A1 MAD2L1 MAD2L2 MAPT MASTL MFF MLH1 MLH3 MND1 MSTO1 MSX2 MTBP MTFP1 MTFR1 MTFR2 MYBL1 MYBL2 MYO19 MZT1 NAA50 NCAPD2 NCAPG NDC1 NDC80 NEK2 NEK6 NSL1 NUF2 NUP62 NUSAP1 PCID2 PHB2 PIM2 PINX1 PKMYT1 PLCB1 PRC1 PRMT5 PSMD13 PTTG1 RACGAP1 RAD1 RAD21 RAD51 RAD51B RAD51C RAD54B RAN RHOA RMI1 RPA2 SEH1L SMC2 SMC3 SMC4 SPAST SPDL1 TDRKH TEX19 TGFA TOP2A TPX2 TRIP13 TTK TUBG1 UBE2C VPS35 WNT4 XRCC3 ZNF207 ZW10 ZWINT

Column: pone.0273164.s004.xlsx-S4_Table_A-Unnamed_6
Genes (126): ALYREF AQR ARB2A BCAS2 BUD13 BUD31 C1QBP CCAR2 CLNS1A CPSF2 CPSF3 CSTF1 CSTF2 CWC27 DCPS DDX23 DDX41 DDX47 DHX40 DNAJC8 ECD ELAVL1 FUS GCFC2 GEMIN2 GEMIN5 GEMIN6 GTF2F2 HABP4 HNRNPA0 HNRNPC HNRNPF HNRNPH2 HNRNPH3 HNRNPK HNRNPR HNRNPU HNRNPUL1 HSPA8 HTATSF1 KDM1A KHDRBS1 KHSRP LSM10 LSM3 LSM4 LSM5 LSM6 MAGOH MAGOHB MBNL1 METTL14 METTL16 NCBP1 NONO NUDT21 PCBP1 PHF5A PLRG1 POLR2B POLR2C POLR2D POLR2F POLR2G POLR2J POLR2K PPIH PPIL1 PPIL3 PPP1R8 PPP2CA PRDX6 PRMT5 PRPF4 PRPF40B PSIP1 PTBP2 PTBP3 PUF60 RBM24 RBM28 RBM38 RBM8A RNPS1 RSRC1 RTCB SART3 SF3A3 SF3B3 SF3B5 SF3B6 SMU1 SNRNP200 SNRNP25 SNRNP40 SNRPA SNRPA1 SNRPB SNRPC SNRPD1 SNRPD2 SNRPD3 SNRPE SNRPF SNRPG SRPK1 SRSF7 SRSF8 STRAP SYNCRIP TARDBP TGS1 THOC5 THOC7 TMBIM6 TRA2B TSEN15 TSLIG1 TTF2 USP39 WBP11 WTAP YBX1 ZCRB1 ZMAT5 ZPR1

Column: pone.0273164.s004.xlsx-S4_Table_A-Unnamed_7
Genes (126): ACTR2 ACTR3 ANAPC1 ANAPC11 ANAPC15 ANLN ARHGEF10 AURKA AURKB BCCIP BLM BORA BRCA2 BRIP1 BUB1 BUB1B BUB3 CALR CCNA2 CCNB1 CCNB1IP1 CCNB2 CCND1 CCNE2 CCNJL CDC20 CDC23 CDC25C CDC6 CDCA5 CDCA8 CEP55 CEP85 CEP97 CHEK1 CHEK2 CHMP4A CKS2 CLASP1 DLGAP5 DSCC1 EME1 FANCD2 FANCM FBXO5 FIGNL1 HECW2 HNRNPU IGF2 ING2 KIF11 KIF14 KIF18A KIF18B KIF20B KIF22 KIF2A KIF2C KIF4B KNSTRN KPNB1 MACROH2A1 MAD2L1 MAD2L2 MASTL MLH1 MLH3 MND1 MSTO1 MSX2 MTBP MYBL1 MYBL2 MZT1 NAA50 NCAPD2 NCAPG NDC1 NDC80 NEK2 NEK6 NSL1 NUF2 NUP62 NUSAP1 PCID2 PHB2 PIM2 PINX1 PKMYT1 PLCB1 PRC1 PRMT5 PSMD13 PTTG1 RACGAP1 RAD1 RAD21 RAD51 RAD51B RAD51C RAD54B RAN RHOA RMI1 RPA2 SEH1L SMC2 SMC3 SMC4 SPAST SPDL1 TDRKH TEX19 TGFA TOP2A TPX2 TRIP13 TTK TUBG1 UBE2C WNT4 XRCC3 ZNF207 ZW10 ZWINT

Column: pone.0273164.s004.xlsx-S4_Table_A-Unnamed_8
Genes (106): ALYREF AQR ARB2A BCAS2 BUD13 BUD31 C1QBP CLNS1A CPSF2 CPSF3 CSTF1 CSTF2 CWC27 DCPS DDX23 DDX41 DHX40 DNAJC8 ELAVL1 FUS GCFC2 GEMIN2 GEMIN5 GEMIN6 GTF2F2 HNRNPA0 HNRNPC HNRNPF HNRNPH2 HNRNPH3 HNRNPK HNRNPR HNRNPU HNRNPUL1 HSPA8 HTATSF1 KDM1A KHDRBS1 KHSRP LSM3 LSM4 LSM5 LSM6 MAGOH MAGOHB MBNL1 METTL14 METTL16 NCBP1 NUDT21 PCBP1 PHF5A PLRG1 POLR2B POLR2C POLR2D POLR2F POLR2G POLR2J POLR2K PPIH PPIL1 PPIL3 PRDX6 PRMT5 PRPF4 PRPF40B PSIP1 PTBP2 PUF60 RBM24 RBM8A RNPS1 RSRC1 SART3 SF3A3 SF3B3 SF3B5 SF3B6 SMU1 SNRNP200 SNRNP25 SNRNP40 SNRPA SNRPA1 SNRPB SNRPC SNRPD1 SNRPD2 SNRPD3 SNRPE SNRPF SNRPG SRPK1 SRSF7 SRSF8 STRAP SYNCRIP TGS1 TRA2B USP39 WBP11 WTAP YBX1 ZCRB1 ZMAT5

Column: pone.0273164.s004.xlsx-S4_Table_A-Unnamed_9; pone.0273164.s004.xlsx-S4_Table_A-Unnamed_10
Genes (105): ALYREF AQR ARB2A BCAS2 BUD13 BUD31 C1QBP CLNS1A CPSF2 CPSF3 CSTF1 CSTF2 CWC27 DCPS DDX23 DDX41 DHX40 DNAJC8 ELAVL1 FUS GCFC2 GEMIN2 GEMIN5 GEMIN6 GTF2F2 HNRNPA0 HNRNPC HNRNPF HNRNPH2 HNRNPH3 HNRNPK HNRNPR HNRNPU HNRNPUL1 HSPA8 HTATSF1 KDM1A KHDRBS1 LSM3 LSM4 LSM5 LSM6 MAGOH MAGOHB MBNL1 METTL14 METTL16 NCBP1 NUDT21 PCBP1 PHF5A PLRG1 POLR2B POLR2C POLR2D POLR2F POLR2G POLR2J POLR2K PPIH PPIL1 PPIL3 PRDX6 PRMT5 PRPF4 PRPF40B PSIP1 PTBP2 PUF60 RBM24 RBM8A RNPS1 RSRC1 SART3 SF3A3 SF3B3 SF3B5 SF3B6 SMU1 SNRNP200 SNRNP25 SNRNP40 SNRPA SNRPA1 SNRPB SNRPC SNRPD1 SNRPD2 SNRPD3 SNRPE SNRPF SNRPG SRPK1 SRSF7 SRSF8 STRAP SYNCRIP TGS1 TRA2B USP39 WBP11 WTAP YBX1 ZCRB1 ZMAT5

Column: pone.0273164.s004.xlsx-S4_Table_A-Unnamed_35
Genes (8): FAM156B H3C4 JMJD7 LRRC37A2 PCDHA8 PHOSPHO2-KLHL23 PPAN-P2RY11 SENP3

Column: pone.0273164.s004.xlsx-S4_Table_B-Unnamed_1
Genes (290): ACE AHRR AKIRIN2 ANKRD1 APP ARHGAP35 ARID4A ATN1 ATRX ATXN1L AXIN2 BAG3 BAHD1 BAK1 BCL3 BCL6 BCL7A BHLHE40 BMP4 BTG2 CBFA2T2 CBX6 CBX7 CBX8 CC2D1A CC2D1B CDK5 CDKN1B CIC CITED1 CNOT2 CNOT4 COMMD3-BMI1 COMMD7 CPEB2 CPEB3 CPEB4 CREB3L1 CREBBP CRY2 CTBP1 CTCF DAB2IP DAPK3 DCP2 DDX17 DEAF1 DEDD2 DICER1 DIP2A DIS3L2 DLX4 DMAP1 DNAJB6 DNMT3A DUSP22 E4F1 EDC4 EDN1 EFNA1 EHMT1 ELF3 ENC1 EOMES ERF ESR1 ESRRA ETV3 ETV6 FASTKD1 FBP1 FERMT1 FGFR1 FGFR2 FLCN FOSB FOXA1 FOXN3 FOXO1 FOXO3 FOXP1 FTO FZD8 GAS1 GATA2 GATA3 GATA6 GATAD2B GDNF GLIS2 GON4L GPER1 GRB7 H1-3 HDAC10 HDAC5 HDAC7 HES1 HES4 HEY1 HEYL HINFP HIVEP1 HSF1 HSF4 ID1 ID2 IGFBP5 ING4 INPP5K INPPL1 IRF1 IRF2 IRF2BPL IRF8 JUN JUNB KAT6B KDM4A KDM5A KDM5B KLF3 KMT2B L3MBTL1 LANCL2 LCOR LDB1 MAF MAF1 MAP3K10 MBD2 MDM4 MECOM MESP1 METTL3 MOSPD1 MOV10 MXD4 MYEF2 MZF1 NACC2 NANOS1 NCK2 NCOA2 NCOR2 NEDD4L NFIX NIBAN2 NKX3-2 NOL3 NR1D2 NR1H2 NR2C1 NR2E3 NR2F6 NR3C1 NR4A2 NR4A3 NR6A1 NUDT16 OTUD7B PAN3 PARP10 PARP9 PAWR PBXIP1 PCBP3 PCBP4 PCGF2 PDGFB PER3 PEX2 PHF12 PHF2 PHF8 PIAS1 PINK1 PITX1 PKIG PLEKHN1 PPARA PRDM11 PRDM16 PRICKLE1 PRKAA1 PRKCD PSEN1 RASD1 RBL2 RC3H1 RECQL5 REL RELA REST RFX5 ROBO1 RORC RPS6KA5 RXRA SALL4 SAMD4A SATB1 SERPINE2 SETDB2 SHH SIM2 SIRT2 SIRT7 SIX1 SIX4 SKI SKIL SMAD3 SMARCE1 SNAI3 SORBS3 SOX13 SOX18 SOX9 SPDEF SQSTM1 STC2 TBX2 TCF25 TFAP2A TFDP2 THRA TLE1 TLE2 TLE5 TMEM59 TP53INP1 TRAF6 TRIM11 TRIM24 TRIM28 TRIM33 TSC1 TSC22D4 TSG101 TSHZ1 TSHZ3 UBA3 UBP1 UBR2 UIMC1 UPF1 URI1 USP2 VDR WDTC1 WTIP WWC2 WWC3 WWOX WWP2 XRN1 ZBTB1 ZBTB35 ZBTB42 ZBTB7B ZC3H10 ZC3H12A ZC3H4 ZC3H6 ZC3H7B ZC3HAV1 ZFHX3 ZFPM1 ZFTA ZGPAT ZHX2 ZHX3 ZNF174 ZNF217 ZNF224 ZNF239 ZNF24 ZNF282 ZNF296 ZNF350 ZNF423 ZNF503 ZNF552 ZNF587 ZNF692 ZNF776 ZNF91 ZNFX1 ZSCAN26

Column: pone.0273164.s004.xlsx-S4_Table_B-Unnamed_2
Genes (283): ABCA7 ACER2 AHRR AKIRIN2 ANKRD1 ARHGAP35 ARID4A ATN1 ATRX ATXN1L BAG3 BAHD1 BCL3 BCL6 BCL7A BHLHE40 BMP4 BMPR2 BTG2 CBFA2T2 CBX6 CBX7 CBX8 CC2D1A CC2D1B CDK5 CDKN1B CDYL2 CIC CITED1 CNOT2 COMMD3-BMI1 COMMD7 CPEB2 CPEB3 CPEB4 CREB3L1 CREBBP CRY2 CTBP1 CTCF DAB2IP DAPK3 DCP2 DEAF1 DEDD2 DICER1 DLX4 DMAP1 DNAJB6 DNMT3A DUSP22 E4F1 EDN1 EFNA1 EHMT1 EIF4A2 ELF3 ENC1 ENPP1 EOMES ERF ESR1 ESRRA ETV3 ETV6 FBP1 FGFR1 FGFR2 FLCN FOSB FOXA1 FOXN3 FOXO1 FOXO3 FOXP1 FTO FZD8 GATA2 GATA3 GATA6 GATAD2B GCHFR GLIS2 GON4L GPER1 GRB7 H1-3 HDAC10 HDAC5 HDAC7 HES1 HES4 HEY1 HEYL HINFP HIVEP1 HSF1 HSF4 ID1 ID2 IGFBP5 ING4 INHBB INPP5K IRF1 IRF2 IRF2BPL IRF8 ITM2B JUN JUNB KAT6B KDM4A KDM5A KDM5B KLF3 L3MBTL1 LAG3 LANCL2 LCOR LDB1 MAF MAF1 MAP3K10 MBD2 MDM4 MECOM MESP1 METTL3 MOSPD1 MOV10 MXD4 MYEF2 MZF1 NACC2 NANOS1 NCK2 NCOA2 NCOR2 NEDD4L NFIX NIBAN2 NKX3-2 NPPC NR1D2 NR1H2 NR2C1 NR2E3 NR2F6 NR3C1 NR4A2 NR4A3 NR6A1 ORMDL3 OTUD7B PARP9 PAWR PBXIP1 PCBP3 PCGF2 PDGFB PER3 PEX2 PFKFB1 PHF12 PHF2 PHF8 PIAS1 PITX1 PKIG PLEKHN1 PPARA PRDM11 PRDM16 PRICKLE1 PRKAA1 PSEN1 RAPGEF2 RASD1 RBL2 RC3H1 RECQL5 REL RELA RERE REST RFX5 RORC RPS6KA5 RXRA SALL4 SAMD4A SATB1 SCAI SETDB2 SHH SIGIRR SIM2 SIRT2 SIRT7 SIX1 SIX4 SKI SKIL SLC27A1 SMAD3 SMARCE1 SNAI3 SORBS3 SOX13 SOX18 SOX9 SPDEF SQSTM1 TBX2 TCF25 TEN1 TFAP2A TFDP2 THRA TLE1 TLE2 TLE3 TLE5 TMEM59 TRAF6 TRIM11 TRIM24 TRIM28 TRIM33 TSC1 TSC22D4 TSG101 TSHZ1 TSHZ3 TSPYL2 UBA3 UBP1 UBR2 UIMC1 UPF1 URI1 USP2 VDR WDTC1 WTIP WWC2 WWC3 WWOX WWP2 XRN1 ZBTB1 ZBTB35 ZBTB42 ZBTB7B ZC3H12A ZC3H4 ZC3H6 ZFHX3 ZFPM1 ZFTA ZGPAT ZHX2 ZHX3 ZMYND11 ZNF174 ZNF217 ZNF224 ZNF239 ZNF24 ZNF282 ZNF296 ZNF350 ZNF423 ZNF552 ZNF587 ZNF653 ZNF692 ZNF776 ZNF91 ZNFX1 ZSCAN26

Column: pone.0273164.s004.xlsx-S4_Table_B-Unnamed_3
Genes (281): ABCA7 ACER2 AHRR AKIRIN2 ANKRD1 ARHGAP35 ARID4A ATN1 ATRX ATXN1L BAG3 BAHD1 BCL3 BCL6 BCL7A BHLHE40 BMP4 BMPR2 BTG2 CBFA2T2 CBX6 CBX7 CBX8 CC2D1A CC2D1B CDK5 CDKN1B CDYL2 CIC CITED1 CNOT2 COMMD3-BMI1 COMMD7 CPEB2 CPEB3 CPEB4 CREB3L1 CREBBP CRY2 CTBP1 CTCF DAB2IP DAPK3 DCP2 DEAF1 DEDD2 DICER1 DLX4 DMAP1 DNAJB6 DNMT3A DUSP22 E4F1 EDN1 EFNA1 EHMT1 EIF4A2 ELF3 ENC1 ENPP1 EOMES ERF ESR1 ESRRA ETV3 ETV6 FBP1 FGFR1 FGFR2 FLCN FOSB FOXA1 FOXN3 FOXO1 FOXO3 FOXP1 FTO FZD8 GATA2 GATA3 GATA6 GATAD2B GLIS2 GON4L GRB7 H1-3 HDAC10 HDAC5 HDAC7 HES1 HES4 HEY1 HEYL HINFP HIVEP1 HSF1 HSF4 ID1 ID2 IGFBP5 ING4 INHBB INPP5K IRF1 IRF2 IRF2BPL IRF8 ITM2B JUN JUNB KAT6B KDM4A KDM5A KDM5B KLF3 L3MBTL1 LAG3 LANCL2 LCOR LDB1 MAF MAF1 MAP3K10 MBD2 MDM4 MECOM MESP1 METTL3 MOSPD1 MOV10 MXD4 MYEF2 MZF1 NACC2 NANOS1 NCK2 NCOA2 NCOR2 NEDD4L NFIX NIBAN2 NKX3-2 NPPC NR1D2 NR1H2 NR2C1 NR2E3 NR2F6 NR3C1 NR4A2 NR4A3 NR6A1 ORMDL3 OTUD7B PARP9 PAWR PBXIP1 PCBP3 PCGF2 PDGFB PER3 PEX2 PFKFB1 PHF12 PHF2 PHF8 PIAS1 PITX1 PKIG PLEKHN1 PPARA PRDM11 PRDM16 PRICKLE1 PRKAA1 PSEN1 RAPGEF2 RASD1 RBL2 RC3H1 RECQL5 REL RELA RERE REST RFX5 RORC RPS6KA5 RXRA SALL4 SAMD4A SATB1 SCAI SETDB2 SHH SIGIRR SIM2 SIRT2 SIRT7 SIX1 SIX4 SKI SKIL SLC27A1 SMAD3 SMARCE1 SNAI3 SORBS3 SOX13 SOX18 SOX9 SPDEF SQSTM1 TBX2 TCF25 TEN1 TFAP2A TFDP2 THRA TLE1 TLE2 TLE3 TLE5 TMEM59 TRAF6 TRIM11 TRIM24 TRIM28 TRIM33 TSC1 TSC22D4 TSG101 TSHZ1 TSHZ3 TSPYL2 UBA3 UBP1 UBR2 UIMC1 UPF1 URI1 USP2 VDR WDTC1 WTIP WWC2 WWC3 WWOX WWP2 XRN1 ZBTB1 ZBTB35 ZBTB42 ZBTB7B ZC3H12A ZC3H4 ZC3H6 ZFHX3 ZFPM1 ZFTA ZGPAT ZHX2 ZHX3 ZMYND11 ZNF174 ZNF217 ZNF224 ZNF239 ZNF24 ZNF282 ZNF296 ZNF350 ZNF423 ZNF552 ZNF587 ZNF653 ZNF692 ZNF776 ZNF91 ZNFX1 ZSCAN26

Column: pone.0273164.s004.xlsx-S4_Table_B-Unnamed_4
Genes (276): ABCA7 ACER2 AHRR AKIRIN2 ANKRD1 ARHGAP35 ARID4A ATN1 ATRX ATXN1L BAG3 BAHD1 BCL3 BCL6 BCL7A BHLHE40 BMP4 BMPR2 BTG2 CBFA2T2 CBX6 CBX7 CBX8 CC2D1A CC2D1B CDK5 CDKN1B CDYL2 CIC CITED1 CNOT2 COMMD3-BMI1 COMMD7 CPEB2 CPEB3 CPEB4 CREB3L1 CREBBP CRY2 CTBP1 CTCF DAB2IP DAPK3 DCP2 DEAF1 DEDD2 DICER1 DLX4 DMAP1 DNAJB6 DNMT3A DUSP22 E4F1 EDN1 EFNA1 EHMT1 EIF4A2 ELF3 ENC1 ENPP1 EOMES ERF ESR1 ESRRA ETV3 ETV6 FBP1 FGFR1 FGFR2 FLCN FOSB FOXA1 FOXN3 FOXO1 FOXO3 FOXP1 FTO FZD8 GATA2 GATA3 GATA6 GATAD2B GLIS2 GON4L GRB7 H1-3 HDAC10 HDAC5 HDAC7 HES1 HES4 HEY1 HEYL HINFP HIVEP1 HSF1 HSF4 ID1 ID2 IGFBP5 ING4 INHBB INPP5K IRF1 IRF2 IRF2BPL IRF8 ITM2B JUN JUNB KAT6B KDM4A KDM5A KDM5B KLF3 L3MBTL1 LAG3 LANCL2 LCOR LDB1 MAF MAF1 MAP3K10 MBD2 MDM4 MECOM MESP1 METTL3 MOSPD1 MOV10 MXD4 MYEF2 MZF1 NACC2 NANOS1 NCK2 NCOA2 NCOR2 NEDD4L NFIX NIBAN2 NKX3-2 NPPC NR1D2 NR1H2 NR2C1 NR2E3 NR2F6 NR3C1 NR4A2 NR4A3 NR6A1 OTUD7B PARP9 PAWR PBXIP1 PCBP3 PCGF2 PDGFB PER3 PEX2 PHF12 PHF2 PHF8 PIAS1 PITX1 PKIG PLEKHN1 PPARA PRDM11 PRDM16 PRICKLE1 PSEN1 RASD1 RBL2 RC3H1 RECQL5 REL RELA RERE REST RFX5 RORC RPS6KA5 RXRA SALL4 SAMD4A SATB1 SCAI SETDB2 SHH SIGIRR SIM2 SIRT2 SIRT7 SIX1 SIX4 SKI SKIL SMAD3 SMARCE1 SNAI3 SORBS3 SOX13 SOX18 SOX9 SPDEF SQSTM1 TBX2 TCF25 TEN1 TFAP2A TFDP2 THRA TLE1 TLE2 TLE3 TLE5 TMEM59 TRAF6 TRIM11 TRIM24 TRIM28 TRIM33 TSC1 TSC22D4 TSG101 TSHZ1 TSHZ3 TSPYL2 UBA3 UBP1 UBR2 UIMC1 UPF1 URI1 USP2 VDR WDTC1 WTIP WWC2 WWC3 WWOX WWP2 XRN1 ZBTB1 ZBTB35 ZBTB42 ZBTB7B ZC3H12A ZC3H4 ZC3H6 ZFHX3 ZFPM1 ZFTA ZGPAT ZHX2 ZHX3 ZMYND11 ZNF174 ZNF217 ZNF224 ZNF239 ZNF24 ZNF282 ZNF296 ZNF350 ZNF423 ZNF552 ZNF587 ZNF653 ZNF692 ZNF776 ZNF91 ZNFX1 ZSCAN26
